Paper: PMC11976276
Gene lists read by software from the paper's tables and supplementary files (Rummagene). Names were converted to human gene symbols, whatever the organism studied; row order is not kept.

Column: 41375_2025_2539_MOESM1_ESM.docx-0-Unnamed_0; 41375_2025_2539_MOESM1_ESM.docx-2-Characteristic
Genes (21): BCOR NPM1 IDH2 KRAS FLT3 WT1 SF3B1 ASXL1 TP53 TET2 CALR KIT NRAS IDH1 CEBPA SRSF2 RUNX1 BCORL1 JAK2 DNMT3A U2AF1
